Paper: PMC5309231
Source: Rummagene, which extracts columns of genes from supplementary tables. Genes are given as human symbols even where the study used another organism, and not in the table's order.

Column: fonc-07-00019.nxml--Transcript
Caption: synergistic activation of the expression of several important TSGs in HL-60 leukemic cells (Table **4**)  Expression of tumor suppressor genes in HL-60 leukemic cells after treatment with 5-AZA-CdR and DZNep5-AZA-CdRAIMBTG2CDKN1ACDKN2BCD82CDH5DAB2IPDAPK2EGR1EMP1ERRFI1ETS1EXT1HES1JUPNR4A3PLCB1PTPRKRUNX3SFNTHBS1TP53INP1
Genes (21): CD82, DAPK2, PLCB1, ETS1, CDKN2B, EGR1, CDH5, CDKN1A, PTPRK, THBS1, ERRFI1, HES1, TP53INP1, EXT1, JUP, SFN, DAB2IP, BTG2, EMP1, NR4A3, RUNX3
